Paper: PMC5391277
Source: Rummagene, which extracts columns of genes from supplementary tables. Genes are given as human symbols even where the study used another organism, and not in the table's order.

Column: nihms813752.nxml--Gene
Caption: transcription (middle), and ‘output’ to mRNA splicing and the cell cycle (right) (Figure 6, **Table 2**)  Characteristics of a TET2-AR cancer protein nexusARBAP1CCND1/Cyclin D1CREBBP/CBPEP300KAT2B/PCAFKDM6ANONOOGTTET2
Genes (7): AR BAP1 EP300 KDM6A NONO OGT TET2

Column: NIHMS813752-supplement-1.docx-3-Accession
Caption: of TF-binding sites revealed that rs17508261 was located in an Oct1/POU2F119-binding DNA sequence motif (**Supplementary Figure S1**)
Genes (18): FLNA FLNB FLNC HMGB2 HMGB3 HNRNPA1L2 HNRNPD HNRNPM IARS1 KDM3B KDM4A KDM4C KDM6A KDM6B RBBP4 RBM26 RBMX ZNFX1

Column: NIHMS813752-supplement-1.docx-4-Gene
Caption: of TF-binding sites revealed that rs17508261 was located in an Oct1/POU2F119-binding DNA sequence motif (**Supplementary Figure S1**)
Genes (11): AMIGO2 CENPN CTNNB1 FKBP5 GSK3B HPGD KLK3 MAP2K1 PRKACB TET2 TGFB1
